Paper: PMC11922831 (part 6 of 9)
Source: Rummagene, which extracts columns of genes from supplementary tables. Genes are given as human symbols even where the study used another organism, and not in the table's order.

Column: Table10.xlsx-CD8_T-gene
Genes (361): PLCL2, GAPDH, GPR183, VCPKMT, IL12RB2, CD79A, ITGB7, TPM3, DNAJB1, HSP90AA1, RNASEH2B, PFKP, RPS15, LRBA, SH3BGRL3, RPS5, B2M, PRKCB, SRSF7, BICDL1, MYO7A, SMYD4, ARPC2, ATP8A1, SRPK1, TAP1, DYRK1B, OPTN, GTF2B, CRLF3, GNG2, YARS1, EZR, ACTR2, CYFIP2, BUD23, RPS27, ANKRD28, LSP1, LAPTM5, SDF2L1, RPL13, RASSF1, CD7, ABRACL, AHI1, SP100, DCUN1D4, ARL4C, RPL12, SLC20A1, CD37, MTPN, LY9, ATOSA, ARHGAP15, NOP58, MED15, TTC7A, UBE2S, THY1, FOSB, RPL19, SEC11C, IKZF2, ZNF292, CARD11, ZC3H7A, PTPRC, RPS11, HSPH1, CDC42SE2, RPS13, TPT1, NR4A2, APBB1IP, MAPRE2, USP15, CD80, CLEC2D, CD3G, CYTIP, GRAP2, SNTB1, ATF4, GTPBP1, PSMB10, TFPT, SP110, DOCK2, VAMP1, TRPS1, KMT2E, ANAPC11, RPL7A, IQGAP2, RPS14, RPL35A, RPL21, PLAC8, HNRNPF, RALGAPA1, RUNDC3B, PTPN6, STK17B, FGFR1OP2, GPBP1, TOX, CLIC5, RPL22, RPL35, RPS23, TRA2A, CTSW, CCR5, CLIC1, CHST11, CBLB, FAM107B, DOCK8, ARAP2, PITPNC1, CORO1A, ELF1, CDADC1, ITGA4, KAT6B, RPS25, S100PBP, GBP1, ADSS2, NUCLEOLIN, LCP1, TSC22D2, RPL18, TNIK, NT5C, PDS5A, TBC1D5, ARHGDIB, ZBTB11, RPS26, EEF1D, ELL2, FNBP1, NIBAN1, N4BP2, RSRC2, GALK1, ZDHHC20, RPS3, SH2D1A, ANTXR2, KLRK1, ATXN1, CYP51A1, GZMB, TNF, KLF12, MBNL1, LCP2, STK39, CD69, ITK, SLA, HMGCR, NACA, INPP5D, HSPA4, EIF2AK3, UBA52, SMC6, PTPN22, SLC41A2, HOPX, HUWE1, PIP4K2A, ATP5IF1, CAMK1D, HLTF, SMC4, SSBP4, HSPA8, ESCO1, KLF6, FNBP4, CDC42, SCML4, ISG20, RPL10A, SLC9A9, CXCR4, ARF6, ATP6V0E1, RPS15A, FMNL1, CISD3, SLC38A2, SLC25A6, STK17A, RPL15, SF3B1, SRGN, SIK3, NFAT5, TNFAIP3, DIAPH1, RPL9, RAP1GDS1, RPS21, LYSMD2, BCL11B, IQGAP1, GIT2, IL16, NOP53, PARP8, ESYT3, PRKCH, IL27RA, RPL27, HAVCR2, GZMK, RPL8, ATF7IP, GIMAP4, GRAMD2B, STK4, OGT, RPL23, MAPK1IP1L, TESC, SREBF2, RPL13A, RPS10, ELOVL5, RUNX2, CORO1B, RPL32, UHRF2, RFTN1, JUND, RPL36AL, UBAC2, STK26, RPL28, PSMB9, CAPG, TLK1, CD96, ICOS, FDPS, TAGAP, CCSER2, TRAPPC10, EEF1B2, CLEC2B, THEMIS, LTB, LRRFIP1, IKZF3, RGS1, STAT4, APLP1, SECISBP2, REL, RIPOR2, ETS1, CD3D, ABI1, CACYBP, IKZF1, FOS, RSRP1, MNDA, NME1, TNRC6B, CAMK4, KCNQ5, RPS18, FAU, NR4A3, EEIG2, RPSA, RAB27A, ZAP70, CAB39, RABGAP1L, EXOC6, FYB1, ST8SIA4, CD3E, PRDX4, NID2, ABTB3, ARID4B, PSIP1, PFN1, MDM2, UBA6, MYCBP2, RPS6, HMGB2, MT-CO1, INSIG1, RPS24, CCL3, ZNF217, TRAF3IP3, STK38L, ARL5B, CRY1, CRIP1, SNRPG, S100A5, DOCK3, FYN, RPL14, SYTL3, IL2RB, WAS, RPL11, SEPTIN6, CHD2, RAP1B, RESF1, ARPC3, CD2, CCL5, PTBP3, EMB, ZNF593, SERBP1, CCL4, BIN2, SF3B2, RRAS2, DOCK10, RPS17, RPL24, RPS7, BTF3, SKAP1, RPS12, ARHGEF3, SLC4A7, SUCO, ODC1, RBM25, PRKCQ, RPL3, CD226, FAS, JPT1, COQ10B, ADGRE5, EMP3, RALBP1, SRSF10, IL7R, CDC14A

Column: Table10.xlsx-cDC1-gene
Genes (594): TRERF1, SREBF2, MEF2C, UBA3, DOP1B, MBNL1, TGFBR1, HM13, SLC25A5, EIF3H, PLEKHA2, CD86, PKIB, FAM76B, M6PR, YWHAG, SEMA4D, RACK1, PTPN2, RREB1, FUCA1, DDX27, ATP6V0E1, FLII, SLC2A13, PYCARD, AGPAT3, GNAI2, IL18RAP, NPM1, SERAC1, PSMB10, CARD11, ACAT2, PHF6, EML4, LPAR6, GNB1, CLEC12A, MTPN, SELPLG, ARPC3, KLF12, CD109, RPL32, TRA2A, EDEM1, PTPRJ, CLEC1B, ODC1, SLC9A7, HSBP1, ILKAP, BTBD7, FAM241A, CRLF3, KCMF1, CYLD, TGFBI, TLR3, FBL, NAP1L1, SYNJ1, CYRIA, CCSER1, CPQ, ZNF516, PPM1H, USPL1, ZNF366, SPECC1, VAC14, PPP1R35, CREM, DEF6, ASXL2, GLA, PTP4A2, ACTG1, NOP58, DDX10, STAM2, CLTA, RRAGD, PUS1, ABRACL, TPM3, MCUB, SLC16A6, RAB7B, CALM3, SP140, GPSM3, SHTN1, ACTB, OAZ1, TM6SF1, DNASE1L1, RPS26, PIK3R5, CCDC136, ARF6, HLA-DQB2, PSME1, UCK2, ATP5F1C, SH3BP1, MLEC, DYNC1LI1, TJP2, WDFY3, HNRNPLL, TBCE, PFN1, SMARCC1, RUBCNL, PSME2, FES, RAB43, PRKDC, GNA13, LYN, FGD4, ACTR3, SSR4, PSMB9, HHEX, RAB11FIP1, RPA1, CORO1C, ASAP1, TOM1, RUFY3, SPI1, KLHL11, FOSB, AIF1, SLC37A1, PRCP, ITGA4, GMPPB, PRPSAP2, GMPS, EFCAB8, FAR1, JAZF1, TIAM1, HDAC9, TAOK3, HK1, QARS1, NAPSA, GOLM1, ARHGAP30, TUBA1B, MOB1A, SMARCA4, WDR27, UBA6, SFT2D1, ATG7, SETX, VPS26B, AFF3, CDC16, ELL2, CCDC146, STX7, RUNX1, NASP, LRBA, DAPK1, AMDHD1, TRPV4, CLASP2, TET3, LRRFIP1, LSP1, NRIP1, MANBA, PPP1CA, HPCAL1, CTSZ, ABCG1, ATP13A3, MYCBP, PTK2B, NLRX1, ZRANB2, DENND1C, RFC2, IKZF1, SLA, FERMT3, MAPK9, WAS, AMZ2, KCNQ5, REPS1, RPS6KA5, SIAH2, GIT2, CNPY3, SNX30, ERO1B, ESCO1, RPL13A, PLEK, KIT, BAZ1A, SLC8A1, JARID2, HLTF, ATP1B1, CD44, CCDC6, AGTPBP1, SEC24A, DENND1B, KCTD12, HNRNPAB, SULF2, TXNDC17, SEC11C, PAPSS1, FNBP1, PLEKHM3, FBXO33, SUB1, CD226, CCDC88B, LMTK2, SERPINB6, ATP5F1E, ARPC1B, H3-3A, CRYBG1, MBD4, TANK, TMC6, SNX5, DTX2, EIF4B, EIF4A1, NFATC2, RPS8, EXOC6, ANPEP, HMOX1, CD37, PLEKHO1, CAMK1D, BATF3, PTPN6, CHORDC1, FMNL1, LAMTOR1, LCP1, MED12L, BCL2A1, RASSF2, RAN, TWF2, PDE8A, DISC1, JPT1, RGS10, SLC35H1, NAV1, GABARAPL2, RTP2, RAP1GAP2, FXYD5, SESN3, BTAF1, SNX3, SLC46A2, ATP2B1, NDUFB4, RCC1L, IQSEC1, MAML3, PLBD1, NCK2, BAG2, CD74, EEF1B2, PRKN, SIRAL2, COTL1, HPRT1, ARHGAP15, FBXO11, LSM7, PRKCB, PABPC1, TRAF3IP3, ADGRA3, MTX2, CNN2, TPD52, ATP11A, ARHGDIB, PRKAR2B, PIGL, TBC1D8, IRAK2, NIBAN1, NABP1, RPL28, ECM1, PPT1, UBE2J1, TIPARP, HMGN3, MEF2A, BCL11A, IL16, ATXN7L1, RBM47, KDM5B, ST8SIA4, CNTRL, CFL1, FGL2, NOTCH2, NR4A3, PIK3CG, RPS3, NSMAF, VAV3, KPNA3, ATP8A1, CORO1A, HIVEP3, DOCK11, UNC93B1, CBFA2T3, COX5A, DOCK5, RUNX3, PIP4K2A, CDC42, HAVCR2, CD48, IFNGR1, PAK3, DCTN4, ABCA7, PYGB, SH3BGRL3, CD2, GFUS, CYFIP2, REL, PIK3AP1, PAK1, KLF6, CAPG, TRIB1, SLC7A1, SUDS3, NCAM2, FAM222B, CLIP1, SLAMF7, PAN3, RNF20, TOX, IDS, ARPC2, SCARB1, PWP1, TXNL1, HSP90AB1, PTPRC, PFDN6, MYOF, TOMM5, FGD2, SEPTIN6, NR4A2, ATP6V0A2, TFPT, CPNE3, TBC1D9, TOR1AIP1, CSF2RA, RALGAPA1, RIPK2, DAPP1, RPLP0, SLCO3A1, RCHY1, WDFY4, ACAD9, SLC2A3, AKAP11, CYTIP, LAPTM5, PPP1R9A, TGFB1, TMSB10, GLRX3, SCIMP, MCM3, HSPH1, LDLRAD4, OSTF1, ETV6, EIF6, PKP4, FOS, FNIP2, USP12, ANP32A, KARS1, DOCK8, SLC41A2, CHN2, NCBP2, SYK, RGS19, RPS24, MED15, ADAT1, WDR1, UCP2, MALT1, CYRIB, LAG3, NHP2, CXCL16, TMEM163, GLIPR1, COP1, PTPRE, ECRG4, ARL4C, PRKAG2, HSPA9, USP14, SYNGR2, HOOK1, IRAG2, PAK2, ARHGAP18, DOCK2, RAI1, MRPL52, MARCHF1, RGS2, UBP1, SELENOF, PGS1, GRAMD1B, LMAN2, YARS1, GPR183, RELB, TAP1, GATAD2B, RALA, ADAM28, IQGAP2, TRIT1, FLT3, CCNL1, XYLT1, C1orf54, IRF8, UVRAG, PI4K2A, AHI1, NDEL1, CSK, PLCB2, EIF3M, CCDC88A, BAIAP2, ZCCHC2, ST7, CYBA, VRK2, EIF3E, DSCAML1, RGS18, RAB14, CYCS, OSBPL3, FIG4, PARP4, NCOA3, CREB5, DYNC1I1, TAGAP, GRK3, TRPC4AP, BASP1, ANKRD37, PSMB2, CD83, ADK, ATOX1, NCAPH, PTP4A1, ZMYM1, MACROH2A1, PFKP, RIN3, CIITA, IFI30, ITPKB, MTDH, CSNK1G3, INPP5D, CTSS, GPX1, KYNU, EEF1AKMT1, PTDSS1, CLNK, RAB30, RPL15, SSB, GPRC5D, RTF2, PITPNA, DENND4A, MRPL28, CASS4, NME1, RIPOR2, LRRK1, RIMS2, RASGEF1B, TANC2, NCOA7, GPR137B, SESTD1, LTA4H, HSPA8, ITSN2, HMGA1, EFNA5, PI4K2B, NAGA, PPM1J, RDH11, RPL26, PLCL2, SPPL3, DOCK10, STK39, GAB2, PIGX, HAVCR1, NPAS2, TARS2, ZBTB46, C1QBP, STRBP, LRRK2, SKIL, PHF10, BIN2, PI4KA, APRT, PLCB4, TMC4, ATG16L1, CYTH1, UXS1, ZMIZ1, TLN1, CHD7, SLC46A3, TNFRSF11A, EMP3, MCOLN2, FAM53B, PRKX, STARD5, RAB8B, MAMLD1, RPL27A, CD79A, TBC1D22A, PSTPIP1, CUX1, UBN1, FKBP11, KIAA0930, CACYBP

Column: Table10.xlsx-cDC2-gene
Genes (676): TMC6, NAMPT, PLCG2, RNF13, PKIB, WDR27, EEF1D, ALOX5AP, TFPT, ACSL1, PIKFYVE, RALA, PER1, ABRACL, PLEK, LRRC25, RPL9, HMGCR, SPPL3, TPM3, TSC22D2, TOMM20, APRT, ANXA2, FAM13B, SLC46A2, ATF4, H2AZ1, NFATC1, MRPL52, LRRFIP1, KLF12, SLA, ECM1, GAPDH, PPP3R1, TXNDC17, ATP5F1E, AGTPBP1, PHF10, SSB, RPSA, RPL22L1, ATP1B1, SECISBP2, ITGA4, DDX60, WASHC5, CD37, KCNN4, SHTN1, NFKBID, VAV3, ATP5F1C, P4HA1, HSP90AB1, RRAGD, TM6SF1, INPP5A, RFTN1, RELB, TAOK3, GABARAP, HAVCR1, ACTR3, GAB2, MED15, ACAT2, TPI1, OGFRL1, PTPRE, RPL34, GNAQ, SYNGR2, PLEKHO1, CXCR4, EIF3D, EZR, APBB1IP, GTF2A2, SULF2, RPS25, RGS10, CD80, SEC24A, EIF3M, FLT3, SEMA7A, PAK2, MEF2A, TMC4, AGPAT2, TBC1D22A, VAMP8, DOCK10, TMEM165, NSMCE2, ST8SIA4, KCTD12, EFR3A, SEMA4D, ASAP1, DYNC1LI1, RPL27A, FCER1G, CCDC50, ETV6, CD48, PFKFB3, CTSZ, SNX18, RGS18, LGALS3, TIPARP, TOM1, LRMDA, RPL26, KARS1, KDM6B, SLCO3A1, RAPGEF1, YIF1B, RPL35A, RPL13A, SH3BGRL3, TIAM1, PHF20, ZMIZ1, KPNA4, PIK3R5, SLC25A6, PIK3AP1, TMEM37, PTPRC, PIGX, SEC14L1, GNAI2, MAFB, ABI3, TOR1AIP1, COQ10B, LAPTM5, SNX3, RUNX3, MRC1, IFNGR1, MFSD6, ODC1, SIPA1L2, SUB1, RPS24, RPS19BP1, PRELID1, BIRC2, BACH1, GALK1, TRIB1, IL13RA1, ITGAM, RIPOR2, F11, CD86, RPL32, STX7, COX5A, GOLGA7, NDUFB2, DSE, GLRX, KDM4C, SREBF2, AMZ2, LRRC8C, BAG2, SEC11C, HOMER1, CHN2, ATP6V0E1, FAR1, EPS8, GRK3, FBP1, ATP6V1F, VASP, ARHGDIB, UCK2, KDM5B, BATF3, SEC61B, SDC2, SLC25A5, PARP1, COA8, SIRAL2, CD300H, CD47, PPM1J, MAPK1IP1L, PREX1, SLC20A1, EMP3, SSR4, ASCC3, ZFAND5, HOPX, USP12, DOCK2, ITPKB, PGLS, SAP30, LYZ, MTPN, CREM, PSMB9, PTPRN2, ESCO1, ZFP36, JAK2, INPP5F, VEGFA, SYNJ1, MARCHF1, AHI1, GRK5, SLAMF9, ATP6V0B, PTBP3, MEF2C, FMNL2, CLASP2, PYCARD, RASSF5, NUBP1, RAB4B, NCAM2, MYO1E, MACO1, FUCA1, CYTIP, MBNL1, SELENOW, RPL28, PICALM, PAK1, UCP2, UBE2J1, ADSS2, PPM1H, CDC42SE2, IFI30, BTF3, MT-CO1, SRGN, TIMP1, RPLP0, SPRYD7, NCAPG2, GLCE, PLXDC2, ATP8A1, LAMTOR4, STK17B, ANXA1, IL18, DYRK3, MTDH, RPS10, RPL12, SDF2L1, BIN2, RGS19, ATP8B4, GPR183, EIF3K, RASGEF1B, RREB1, RUNX1, LRBA, ACTR2, UQCRB, MTSS1, CD44, DNASE1L1, ATP2B1, UBN1, NFATC2, MOCOS, PDE8A, FXYD5, RGS2, FIG4, WDR1, UBA52, SLC6A6, RPL15, CUX1, MCUB, METRNL, HIVEP3, HERPUD1, SSBP2, ATP6V0A1, CORO1A, FBXW11, CAPG, EFCAB8, LYN, HHEX, TGFBR1, TANK, PTK2B, TCIRG1, AIF1, GIT2, RPS12, CCDC88A, DCTN4, IQGAP2, ADK, NACA, STK38L, TRA2A, DBN1, SIK3, PRKAG2, ARID4B, B2M, SMCHD1, IL22RA2, LDLRAD4, RPS7, KIAA0930, CYLD, VPS28, ARF6, PSMB2, ITSN2, IDS, DAPK1, NR4A2, CXCL16, SERTAD3, EML4, COTL1, NDRG1, SMAP2, NPM1, GOLM1, NAGA, SGMS1, TLN1, TMSB10, MBP, RIOK3, NFE2L2, MRPL20, JPT1, TBC1D1, ICAM1, EDEM1, MAPRE2, PFN1, SPAG9, SATB1, WDFY3, EHD4, PTPN6, TNFRSF13C, SPECC1, SLC9A7, PI4K2A, PDE4B, ESYT2, RCC2, RPL4, BZW1, SEC61G, SAMD9L, FNIP2, FGL2, DOCK8, CYRIB, RPS26, NEDD9, ATF3, AHR, USP37, HK1, RGS1, SPI1, ATOX1, HMOX1, IL18RAP, ELL2, ZNF326, GPX1, SNX8, CCNI, TMEM163, CD2BP2, RPS3, LMNA, CYCS, GCNT2, PWP1, CCSER1, SUCO, ARIH1, LPAR6, ST7, CFL1, SNX10, CRYBG1, NIBAN1, XYLT1, ARHGAP30, FOSB, S100A11, CSF2RB, SOAT1, RPL11, NLRX1, ARHGAP24, MYOF, ATP6V0A2, MPP1, NAV1, NFKB1, PABPC1, CACYBP, PSMB1, GLIPR1, ARPC2, RPS27, DAPP1, CYSTM1, ZC3H12C, NFKBIA, FBL, AFF3, RPS6KA3, ANP32A, CLTA, ARHGAP17, JAK1, RPL5, ACTB, WDFY4, BTAF1, CSF1R, IKZF1, CTSS, SIK2, CPQ, TET2, CRLF2, ZBTB18, BMP2K, GABARAPL2, GNAS, LSP1, B3GLCT, AFF2, CIITA, M6PR, BAIAP2, FLII, UBE2O, CTSC, GNB1, APOC1, LCP1, GPBP1, SEPTIN9, CSF2RA, CAPZA2, SLC38A1, RPS14, RPS11, GADD45B, SLC2A1, ARL4C, GRB2, RIN3, DENND4A, PDE4A, KCMF1, CD83, CYTH1, PPP4R3A, STAT4, PRKX, CNOT10, CLEC12A, ATP5F1B, ZCCHC2, FMNL1, MANBA, TMEM131L, RPS5, ARPC3, JARID2, ATP6AP2, TRABD2A, RPS18, FAS, DBI, NR4A3, PLBD1, PIP4K2A, IL3RA, RPL18, CD1C, PLEKHM3, LGALS1, ENTPD1, GLA, PITPNB, CD109, IL1R2, CCDC88B, ATP13A3, HPCAL1, UBE2V2, TBC1D9, VGLL4, CAMK1D, ENO1, DOCK11, ZFAND3, TPD52, SKIL, NANS, CDC42, GALNT1, ATG3, EIF4A1, EEF1B2, IRAK2, RPL21, DENND1B, PTP4A1, PLEKHA5, RPS15, FOSL2, SERPINB1, MRTFA, RPS3A, TAP1, LPCAT1, INPP5D, ELMO1, RACK1, VIM, CPEB2, CLIC4, PLAUR, RPS4X, PLCL2, DIAPH1, CSNK1G3, MTMR1, H3-3A, VRK2, HDAC9, PFKP, FBXO11, MBOAT1, CASS4, OAZ1, IKBKB, SH3KBP1, SEPTIN6, TPT1, CBFA2T3, RPS6, TNFRSF11A, ARPC1B, MAML3, RNF150, S100A8, HSPA8, PPP2R5C, ZNG1A, BTG1, MICAL2, REL, NDEL1, MCOLN2, GPR137B, RPS23, HSPA9, CRIP1, BASP1, ZBTB21, CCND2, RAN, EIF3A, SLC39A10, MYCBP, RYBP, MNDA, DYNC1I1, EIF3F, HPS3, NAP1L1, RPL7, LY9, HMGN3, NCKAP1L, UNC93B1, CAPN2, FBXO6, RAB14, BCL2A1, RPS8, SELPLG, APBA1, PXDC1, HLA-DQB2, RPL13, WIPF1, CEP120, UVRAG, CAMK1, CD74, EEF1A1, FOS, LTA4H, FNIP1, BAZ1A, PRKCB, HPRT1, PARP4, PRDX1, SH3BP1, BCL11A, PSME2, EIF6, CD79A, TWF2, PTPN2, ALAS1, RHEB, RAB8B, GNA13, NME1, S100A5, RPL3, SLC46A3, UBP1, FGD4, NASP, HCLS1, TANC2, EMD, CLIC1, NHP2, FERMT3, CAB39, NDUFS8, ALCAM, SYK, ACTG1, RPS15A, GFUS, CDKN1A, ARHGAP15, CNN2, SLC2A3, MED13L, NR4A1, DNAJB1, BHLHE40, DIPK1A, PTPN1

Column: Table10.xlsx-Ciliated_cells-gene
Genes (816): ATXN2, MFN1, GAS2L2, FHAD1, MNS1, BBS5, NQO1, DNAH3, HSF1, PPP4R1, ZSCAN1, GALK2, HSD17B13, MYO1D, RAMAC, TRIM37, CCDC138, PFKFB2, ARG2, ACOX3, UQCRB, RHPN2, RIIAD1, ROR2, RSPH3, IFT57, CRLF1, DTHD1, GCLC, GOLGB1, RGS22, LRRC71, DRC2, MAPK15, GRHL2, SLF1, COG2, CCDC39, MICAL2, RASGEF1A, DNAH6, FAM162A, PCNX4, GON7, MAGI1, COX20, UTP20, SPAG6, ELF3, DYNLRB2, KIAA0825, ARHGAP39, POLR2I, OVGP1, IFT38, KCNIP4, ECM2, PARP1, CFAP299, SCLT1, CEP89, IFT52, TSPAN1, CD59, ZMYND10, CALM1, RPGR, SEM1, TTLL11, DPCD, GMDS, TRIM13, EFL1, TECR, TUBB4B, ERLEC1, MINDY4, CCP110, CEP83, LRTOMT, MYO5B, ANO3, ATP9A, KBTBD12, SIRT3, ANKMY1, HMGN1, FXYD3, AK9, NFE2L3, MFAP3L, HENMT1, RAB11FIP1, ESRRG, STARD10, GGCT, OGFOD2, DRC7, BPHL, LRRC36, CERS6, AKAP9, SLC44A3, SLC16A7, CEP164, FAM227A, LRGUK, DPY30, SLC44A4, GNA14, RNF6, MCOLN2, DMXL2, MUC20, CAPRIN1, ANKRD42, STK33, GPRC5C, FAR2, DNAI3, CFAP251, PTPRF, CYBA, ANK3, CFAP45, MRPS6, EZR, SMARCA4, MT-CO3, ARHGAP18, CRACDL, MORN2, KATNIP, ATP6V0A4, CFAP36, CCDC180, CCDC191, ALPL, ARMC9, RSPH9, GRAMD2A, LRBA, CFAP20, FAM53B, KIF21A, UBXN11, UXT, LIMA1, TSGA10, LRP2BP, PATJ, RUVBL1, ZC2HC1C, IFT88, HOPX, SEMA3C, STOX2, IRX2, GFI1, CIMAP1B, FAM81B, DNAI1, CLDN7, FBXW9, TTLL5, CRACR2B, MT-CYB, WDR90, CP, GPD1L, MT-CO2, DRC11, AAGAB, EEFSEC, CDHR4, CLEC1B, ANKRD54, CFAP65, DNAH11, MAPT, HADH, CCDC60, CFAP43, MT-ND4, WHRN, PIERCE1, OSBPL3, KIZ, RGS7, EFCAB7, CFAP91, CDKL3, KIF3A, CERS4, MRPL27, ANXA1, CYP2B6, DPY19L2, ARL3, FAM216B, HMGCR, PCM1, ARHGEF38, DNAH2, TTC23L, NEDD4L, CAND1, NEK11, SOD1, SCO2, ERBB2, IFT20, MAL, CAPS2, DNTTIP2, NPHP1, USP54, EPCAM, KIAA2012, STRBP, NAALADL2, ENKUR, TTC14, IFT140, AGBL4, GLIS3, SELENOK, RAPGEF2, NUCB2, DLGAP2, SORBS2, CA8, MYCBP, FSD1L, TNNT1, BBOF1, PRDX4, PHTF1, TUSC3, ARL13B, SEC14L3, TSPAN8, PTPN13, EIPR1, CEP112, FGF14, RSPH4A, KCTD1, CCDC170, ANKFN1, RYR3, SVOPL, GIPC2, TMEM254, CD164L2, TMEM67, IFT74, TTC29, CABCOCO1, FAM184A, IFT54, OSCP1, PAXX, MIPEP, SLC11A2, BLVRA, GPX2, DNAL4, ARMCX5, SAXO6, CCDC34, AAMDC, PACRG, CROT, ODAD4, TOGARAM1, SPATA6L, RIBC2, CEP162, NFE2L1, CLIP1, DNAI7, CASZ1, MAP7, LRPAP1, ODF2L, P4HTM, SLC9C2, GEMIN6, FBXO36, AGPAT3, CLDN8, GALNT12, MORN5, CHCHD10, IFT46, FAH, FKBP4, HSPA4L, KLF5, AK7, SPATA6, FMN1, SLC27A2, TNNI2, DYNC2H1, TLR3, CNTN5, RFX2, SRD5A3, AGR2, DNAL1, MED12L, TANGO6, MLLT1, IRAK1BP1, PLXNA1, TNNI3K, DCTD, TOX3, KYAT1, EVA1B, GALNT2, SLC28A3, SHTN1, ANXA2, DYNC2LI1, EFHC2, TTC12, EHF, TMT1A, MTM1, SLCO4C1, TMEM238, FARP1, IFT22, SH3YL1, B9D1, TSTD1, ANXA4, XRRA1, ZBBX, NME5, PGRMC1, DCTN3, NAP1L1, TMEM144, UROS, LCA5, YAE1, ARMC2, POLD3, TRIM36, RSPH14, MYO6, TEX9, SNTN, EML6, FOXA1, TNFRSF19, WDPCP, CCDC30, NEU1, DMD, MCOLN3, DCDC1, DRC10, UBE2F, SGMS2, ERICH2, SFTPD, PCDH7, TJP3, TNNI3, DSP, SDCCAG8, GALNT3, CCDC152, DCXR, ZNF704, APH1B, KRT3, HOATZ, ZFP90, ATXN1, CDKL2, ABAT, ATP1A1, DNAAF6, ENOSF1, SCG5, TULP3, DNAI4, PRKAA2, IQUB, KATNAL1, KIF27, AZI2, CIBAR2, FBXO15, LDAH, CFAP300, CIMIP2B, IGF2R, PARD3B, SRSF10, IQGAP2, CDKL4, FER1L6, PDIA2, SHANK2, FLNB, BAIAP2L1, BBS9, SPATA24, SNTB1, PLS1, RBM47, KLHL32, CNNM2, MEIG1, TPPP3, MECOM, SEMA3E, PPP1R12B, CFAP410, ATR, PPIL6, FASTKD3, FAM161A, GMPS, SDR16C5, CDC26, TPD52, CFAP70, BBS7, TLCD4, MAK, DAW1, LTA4H, WDR19, CCDC66, NME7, SQOR, BBOX1, PEBP4, ALDH5A1, KATNB1, RHBDL2, CCDC57, ACADL, MOK, IFT25, CIB1, GPR155, AUTS2, DLGAP1, DNAH12, SERF1A, LRRC9, CLEC10A, AIG1, SMTNL2, REPS2, METTL27, FLACC1, DLEC1, DRC4, RUVBL2, SPAG16, C10orf67, PIGR, RASEF, PRDX6, ODF2, LEKR1, FAM229B, TBC1D19, ITGB6, ARHGAP32, TM9SF2, NUP133, PIH1D1, CFAP44, SHROOM3, CCDC171, CCDC181, NSUN7, SPATA1, CDC14A, CPLANE1, KIAA0319L, RBFOX1, EFCAB10, CERKL, SPATA7, ULK4, DPP7, ERICH3, CXADR, EFCAB11, IQCH, EIF4G3, ARHGEF28, TASP1, RRAD, SQLE, DNAH9, SPACA9, MT-ND1, CAPS, IFT122, ADK, ZC3H14, NEGR1, CEP41, WFDC2, CFAP57, DNAAF11, ALDH1A1, ADPRS, KIFAP3, OSBPL10, DOCK5, LRIG3, TMEM59, RALGPS2, CFAP221, GOLPH3L, TRIP4, RIBC1, NOL10, DNAH5, COG1, TBC1D32, NHLRC3, CCDC90B, IKZF2, CFAP100, CDS1, SIX1, CFAP54, PRKCI, MYH14, KIF6, HSD17B2, CCDC107, WFDC3, CLU, RASSF9, TVP23B, RGS6, GANC, C2CD3, NUDC, TOMM7, AHSA1, FHIP1A, ADGB, CC2D2A, CFAP69, MAP9, PROM1, SYNE1, SPINT2, PIGN, NET1, MBD1, EXPH5, SUSD1, NUPR1, GOLM2, ADSS2, LMLN, TMEM232, TAPT1, TMC5, PAM, WWC1, HHATL, CCDC146, TOP2B, CCDC78, ZDHHC1, LZTFL1, ODAD1, MOCS1, PERP, LRRIQ1, PDE8B, PPM1G, RNF32, DYNLT4, LNX1, ST3GAL6, FAM13A, SUDS3, DZIP1, TTC8, IFT172, CFAP61, WDR88, KIAA1217, SLC20A2, RALYL, NEBL, FANK1, LMNTD1, NOL4, VAPA, SYT8, DYNC2I1, AOPEP, PTGR1, ABITRAM, GGCX, POR, KCNE2, DDRGK1, CEP290, TSPAN19, NPC1, TTC21A, CEP128, WDR35, TMBIM6, PHF10, TENM4, BASP1, ACER3, KRT14, CSPP1, MGST1, UTP18, CCDC88C, CFAP298-TCP10L, PLXNA2, WDR49, GK5, LMO7, SAXO2, MIPOL1, LAMA3, DNAJB13, LRIG1, ARMH1, AK8, GAA, DRC9, PYROXD1, DZANK1, RBL2, PIBF1, IFT43, STOX1, TMEM138, ENOX2, MAP1A, WDR54, CCDC187, ABCC4, TEAD1, IMPA2, TRMT9B, MT-ND3, NME9, CPEB3, IDS, TMEM107, CFAP126, SCG3, MISP, APOC3, CCDC175, VWA8, CD47, SPA17, IDH1, CFAP58, SPICE1, SLC25A29, ROPN1L, HIPK1, TSC22D1, DIS3L2, FOXJ1, SMARCAD1, CFAP52, AKAP6, EYA1, MARCHF3, OTUD7B, DCDC2, MYB, PDE4D, HMGN3, CCDC81, MLF1, BBIP1, TMEM94, OSBPL6, TSPAN3, MUC13, DIXDC1, INSIG1, ANOS1, SEC23IP, TEX26, ZC2HC1A, FBXL13, CLIC5, DYNLT1, SH3BGRL2, TMEM120A, MICOS13, TMC4, CCDC148, TP53BP1, S100P, NPHP4, SLC16A11, HPRT1, SPAG17, PEBP1, GRAMD1C, SARAF, FBXL2, ATP6V1C2, EFCAB6, EFHC1, NFYA, LRRC46, CEP135, EPB41L4A, HYDIN, FAIM, NUDT14, GLOD4, NPC2, MPPE1, SCNN1A, ECI1, PCP4L1, WWOX, EFNA5, DNAH7, ALDH3B1, CFAP263, DNAJB6, FSIP1, CLHC1, RPAP3, CST6, CYSTM1, SPATA17, IFT81, IGF2BP2, CFAP210, PPL, ATP8A1, MT-ND6, ENPP5, HPN, PIH1D2, DSCAML1, APPL2, GPR39, RPGRIP1L, DNAAF4, CES5A, VWA3B, CFAP92, CACHD1, SLCO3A1, ERGIC3, INTU, EYA2, HACD3, CFAP20DC, PMS2, CHN1, CFAP161, PCYT1A, HSP90AA1, IFT56, RFX3, CFAP46, ENO4, MT-ATP6, VEPH1, SPEF2, CMTM8, MROH1, GLYAT, RALGPS1, MED31, TENM3, UNK, CDH1, NEK10, ZNHIT2, FZD6, NAV2, STMND1, PPARA, ARMC3, ERO1B, RSPH1, DNAJA4, SRGAP3, SINHCAF, CNTRL, SELENOI, NEO1, CEP126, MED25

Column: Table10.xlsx-COL23A1_adventitial_fibroblast-gene
Genes (395): CNTLN, COL3A1, TNRC6C, ROR1, RPGR, EVA1B, ANK2, SAMD4A, DCN, CSNK1G1, EFEMP2, EEF1B2, NTN4, RPL23, SERPING1, RBFOX2, RECK, SGCZ, PEBP1, EIF4EBP3, RPL34, IGFBP7, NFIX, FAP, PTPN13, ZFP36, LARP6, NR2F2, FAM114A1, S100A13, RORA, VKORC1, HMGCLL1, CASK, ARHGAP45, SGCE, REV3L, ABI3BP, EEF1D, RPL8, THSD4, PRDM6, EFEMP1, IKBIP, MECOM, ARHGEF26, ICAM1, STK3, FAT4, DNM1, COX7A1, SEMA3G, LAMC3, RPS17, PARD3B, PARK7, COPZ2, GFPT2, FGL2, RPS28, OLFML3, CD248, RPL7, TMEM47, ECM2, AFG2A, JUND, PHEX, RABAC1, PLCL1, GRID2, IGFBP6, ITGBL1, IMPDH2, ARL3, HMCN1, DYNC2H1, RPS3A, DCLK1, SEMA5A, TIMP3, ARHGAP20, NTN1, ANXA5, FRMD4A, TSPAN3, GARIN1B, AQP1, RPS15A, PMP22, PDGFD, ZNF385D, NFIC, FSTL1, ABCA5, TMEM119, TTC28, PRODH2, GPM6B, TMEM101, TMEM176A, SERPINF1, IL6ST, ANGPTL1, PI16, COLEC12, LHFPL6, TTC3, METTL24, SH3PXD2B, ASPN, RARRES2, PALLD, PID1, RAB34, RPS27A, TSKS, ARHGAP28, LRIG1, SMS, MATN2, CCN1, BICC1, COL6A6, GHR, TMEM132C, PCOLCE2, FGF7, RPS12, SPARCL1, BACE2, DYRK1B, ADAMTSL3, TUBB6, PLCXD3, RPL7A, RARRES1, USP53, SFRP1, SLC20A1, RPS23, IFI6, RPS13, NUCB2, PRG4, EPHA7, COL16A1, ASPH, COL14A1, TMC6, IL33, PARVA, TFPI, LTBP4, ADAMTS2, FMN2, UACA, CEP152, HAS2, FXYD1, DPT, NR1D1, IGF2, PBX1, VEGFB, SDC2, RPL12, FKBP7, TCF21, RPS14, LSP1, RPS6, RPS3, SELENOP, EBF1, RPL35, PRRX1, NT5E, MAMDC2, COL6A3, DNAJA1, GLT8D2, GALT, RPS18, ANTXR1, PLEKHG1, PLA2R1, PRNP, DDAH2, LGALS1, SELENOM, RPLP0, CD302, C3, FHL1, CMBL, HGF, SOD1, PCF11, SAT2, MMP2, FBLN1, PDGFRA, TNXB, RPL21, TWSG1, TRABD2B, RBP4, OGN, COL6A1, TEAD1, RPL13, PRDX4, ARF4, CDH11, CLEC3B, WWTR1, SULT1C4, NUPR1, C1R, PDGFRL, MINDY4, GSN, VCAN, TGFBR3, PLPP3, ZBTB20, ECM1, NAALADL2, LMO4, FBN1, MGP, KIF22, CACNA1C, EGR1, NOX4, RPL24, SERPINH1, SSPN, RPL10A, RCN3, LAMB1, PLXDC2, SESTD1, ROBO2, CDC42EP5, SH3BGRL3, RASSF8, BMP5, GFRA2, MAGED2, TCF4, LTBP1, GADD45B, LOXL1, MFAP2, PABPC4, BOC, C1QTNF7, ITIH5, COL12A1, NBL1, ABL1, TSHZ2, SGCD, STMN3, C7, SLCO3A1, LAMC1, HOMER2, CLDND1, HYCC1, RPL9, GLI2, CCK, COL21A1, COL5A2, TGFB2, MCFD2, C1QTNF2, C1S, AGMO, SETBP1, RHOJ, MRPS18A, PCOLCE, PLA2G4A, PIK3R1, PSD3, COL4A5, AKAP12, RPS4X, F3, WIPI1, PGF, TTC19, SDK1, MEDAG, GPX8, NUCKS1, MXRA8, RPS7, BTG2, TPPP3, TIMP1, RNASE4, MORC4, IRF1, EDA, ETNK1, OLFML1, DZIP1, UBB, RCN1, MYOC, IFRD1, COL23A1, SSR3, RYR3, KRTCAP2, PTGDS, PDLIM2, RPS5, SYNGR1, MFAP5, RBMS3, CDC42BPB, LUM, OMD, FOCAD, SULF1, KCNT2, NBEA, BNC2, COL1A1, CBR3, IGFBP4, IL1R1, CCL7, GNA14, HS3ST3A1, CXCL12, FGFR1, SGIP1, SYN3, LAMA2, SORCS2, PDZRN3, FOS, RPL27A, UST, PEG3, CYP27A1, JMJD6, COL15A1, CGNL1, CC2D2A, SLC22A17, EPHA3, RPL32, RPS11, ADD3, RPL3, RBMS1, RNF145, PLTP, ESR1, SLC38A5, NTRK2, SAT1, ENTPD1, NR4A1, GOLIM4, ARSA, KCTD12, EBPL, COL1A2, CHPF, PHPT1, RPS8, UGCG, PRDX2, PLD1, TF, SLC33A2, PBX3, HSD11B1, NPM1, PLPP1, SPATS2L, CCDC80, TASP1, APOE, PTCH1, CYBRD1
